Paper: PMC6761273
Gene lists read by software from the paper's tables and supplementary files (Rummagene). Names were converted to human gene symbols, whatever the organism studied; row order is not kept.

Column: Data_Sheet_1.docx-1-Genes
Caption: cell pellet was resuspended and cultured in uncoated dishes with supplemented StemPro-34 (composition see **Supplementary Table 1**)  Click here for additional data file
Genes (7): ITGB1, GAPDH, LIN28A, ZBTB16, GAGE1, AMH, ITGA6
